Paper: PMC7543048
Source: Rummagene, which extracts columns of genes from supplementary tables. Genes are given as human symbols even where the study used another organism, and not in the table's order.

Column: NIHMS1631802-supplement-Supplemental_table.xlsx-Supplemental_table_1-Supplemental_Table_1_Gene_signatures
Caption: found a total of 41 differentially expressed genes (adjusted p value <0.05; Fig. 1A, **Supplemental Table I**)
Genes (509): AGMO, ABHD15, C1orf21, CDC45, IL17RD, MCMDC2, LTB, IAPP, H2AC25, ATXN7, RTF1, CR1, CIITA, PTK6, ZNF365, ZFP36L1, PLXND1, FBLN2, CD28, KIR2DL3, CYBC1, GZMB, XCL2, KIF19, CYP2E1, AFF3, CHEK1, PSMC4, GCSAM, AOAH, CX3CR1, TAMALIN, LILRB1, TNFRSF25, APOL3, NPAP1, KIAA1671, LGALS3, ATP8B2, EMP2, PTPRK, CCL22, SLC66A1, H2AC11, TSPAN2, NEDD4L, FURIN, C1orf54, FFAR2, RUNX2, PCNX1, MAF, LTK, FCAR, SCGB3A1, FADS1, DENND2D, ANKRD22, NCR3, TEX101, HLA-DQA1, PDE6A, NQO1, TNFAIP2, ST8SIA1, TOR4A, ST3GAL5, G6PD, JAML, CCDC198, MYC, TMEM17, RHBDD2, RHOB, COTL1, CCDC85B, MINDY2, RAB3B, NNT, CEP78, PARD6G, GNPDA2, MPZL3, ARHGEF12, ZNF683, CABP4, ARGFX, GRIPAP1, RORA, SF3B4, CACNG8, IL23R, DLD, BCL2, LYZ, TNF, FCRL3, TBC1D14, KLRC4, TMIGD2, RPS6KA3, IFNG, PGGHG, DDA1, CEMIP2, HSD3B7, NUFIP2, FCN1, PDE4B, MPIG6B, NEO1, PSENEN, PTPN22, FKBP14, PDE4D, FOSL2, NDST3, GPR65, TBC1D4, KLRK1, WRNIP1, SHQ1, HECA, WDR82, ANKLE1, PHACTR2, FYB1, PER1, PSMC2, TMEM212, SESN1, MYLIP, CEACAM8, UBALD2, MTSS1, AP3S2, EPCIP, RUNX3, MYLK4, CXCR6, KCNE4, BCAS1, COLQ, ALYREF, ID2, LMOD3, SLC7A5, EHMT1, S100A9, LAMC2, SUPV3L1, PLEKHA7, MVP, PROK2, COL5A3, SATB1, ELOVL4, CD58, SSR1, PAG1, C1orf162, LST1, VSTM4, RASSF3, TGFA, ST6GAL2, LRRC8B, ARL4C, KLF3, CCR7, ACAD11, ARSD, FOXP4, LGALS1, CNNM3, ZNF117, MAL, POU5F1, BRD1, CMKLR1, SMARCD1, MDH2, WNT11, CSNK1G2, MBOAT1, IL4I1, CD4, APOBEC3G, TNK2, HDIP1, RAB37, GZMH, TGFB1, INSIG1, PPARA, SIK1, TNPO2, CA5B, RGS1, CYTH3, KLF6, PLEKHA2, KMT2A, ITGA4, MLLT6, STX4, BMERB1, CSGALNACT1, ARID1A, ITK, GPR137B, LRRC8C, FGR, TNIK, KDSR, AGAP1, APBA2, JCHAIN, CD8B, UAP1L1, H1-10, ADCY1, NFKBIA, KREMEN1, CA2, LDB1, RHEX, FCRL6, BOD1L1, IL2RA, CPA4, CASP8, OSM, STK24, FAM161A, PLCG1, USP49, ITGB1, CHMP4B, FCGR3A, ANKHD1, THAP6, ADGRE2, H1-2, HELZ2, FGFR2, HADHB, TRAF3IP2, SYK, FHDC1, ODAPH, COX8A, CPNE2, MBP, CAVIN1, ADGRG1, MRPL12, ACTR3, MAPKAPK2, HPGD, H2AC17, MYBL1, S100PBP, CHST6, KCNA3, MAP2K1, XCL1, ADAM12, NME8, HLA-DPA1, ERN1, ARID5B, HLA-DRA, TTC38, KIR2DL1, CD47, B4GALT1, NTN4, PLEKHF1, CST3, SLC4A10, IL18R1, STX16, TIGIT, FKBP9, ABCA2, NR1D1, GRK2, AQP3, DUS2, WNT1, NCK2, FSD1, SERINC5, CAPNS1, KLRC4-KLRK1, MSRB3, ITGAM, LPCAT4, HLA-DRB5, HAUS3, SLA, HLA-DRB1, SCRN1, AKNA, CNDP2, SPRY1, TBCCD1, MBOAT2, CCR6, BHLHE40, TLE1, ADK, KDM6B, CLEC4C, NATD1, NEK7, NUAK2, PATL2, PPP1R14B, YTHDF2, ZZEF1, ITGA2, SEMA5A, YBX3, RAB18, LAIR2, PZP, DCP1B, CREBBP, SPON2, IL7R, P2RY14, KLRD1, CHCHD10, MZT2B, FGFBP2, TSHZ2, ODAD1, PCMTD2, ZBTB16, LEF1, DDX21, ZNF829, SLC16A12, METTL21A, SYNGR3, RRM2, TLCD2, PARP15, SLC36A2, ZNF491, PRR11, TANC2, TTL, IL10, BCL9L, IL18RAP, IFNGR1, FZD4, UCHL5, CCDC122, TMEM170B, JUND, MEX3D, FBLIM1, RGS2, FKBP5, IL5RA, IRF2BP2, KPNA3, TRIQK, SAE1, TNFSF14, IRGQ, PASK, ABTB3, NEK8, ZC3H12D, SUCLG2, CERK, PSME4, CAPZA2, TSPAN15, CHRNA5, RPS10, SYNPO2, TMEM131L, KLRB1, NECAB1, IRF4, FNTA, CTSH, TUBA1A, CCDC120, CLPTM1, BLK, DYM, PTAFR, MYO3B, CDT1, FAM3A, FXYD2, DUSP2, ATF2, MYLK3, NELL2, P4HTM, NLRP12, RNF157, ARCN1, DDB1, PRSS22, ARRDC3, C5orf22, JUN, KLB, CD40LG, SMAD9, BHMT2, KLRC3, GALC, NWD1, KIR2DS4, OLFML2A, UAP1, TRIM58, MICU2, ERBB2, DPP4, PLP2, ABCB1, ARHGEF3, INMT, CEBPD, ZNF268, SLC15A2, B3GNT8, KMT5A, DDIT4, TSPAN14, CDH2, CCL20, SPOCK2, HNRNPL, ZEB2, DYDC1, MYO9B, S100A8, FBL, MAFF, LUZP1, GNLY, IKZF2, C3orf62, FRRS1, REXO4, GPR35, SPTLC1, NBPF15, ODF2L, CDKN1A, CTDSP1, LONP1, MPPED2, C12orf57, ALOX5AP, GYG1, HJURP, CASP1, RBMS1, FLT4, ZBTB25, TNFRSF9, S1PR3, ASB2, SYTL2, CCL3, PRSS23, CXCR3, CHD4, NUSAP1, KDELR2, ALKBH6, RHOBTB3, GLRX, GTF3C1, RAB12, CNNM1, HLA-DPB1, HLA-DMA, PRR5, FBXO45, MYCBP2, GIGYF1, HIPK1, SELL, ME1, KLF13, RORC, BEX3, CCR1, IFI44, A2M, KLRC2, GOT2, CD81, NFYB, DAZAP1
